Source: Rummagene, which extracts columns of genes from supplementary tables. Genes are given as human symbols even where the study used another organism, and not in the table's order.

Genes (536): ABI1, ABL1, ABRAXAS2, ACP1, ACTR2, ACTR3, ADAM10, ADH5, ADNP, ADSL, AGPS, AIMP1, AIMP2, ALKBH1, ALOX12, ANKRA2, ANKRD17, ANP32B, ANP32E, AP1G2, ARIH2, ARL6IP1, ARPC2, ASPM, ATAD2B, ATAD3A, ATF1, ATF4, ATP5F1A, ATP5PB, ATP6V1C1, ATP6V1H, ATXN3, AZIN1, BAG1, BANF1, BAZ1A, BAZ1B, BCAS2, BCAT1, BCL3, BCLAF1, BMS1, BNIP2, BRD8, BTF3, BTG1, BUB1, BZW1, C1D, C1QBP, C6orf62, CACYBP, CALR, CAPZA2, CCNA2, CCNB2, CCNC, CCNT2, CCT2, CCT6A, CCT8, CD27, CD2AP, CD79A, CD79B, CD8A, CDC20, CDC23, CDC25A, CDC25C, CDC27, CDC40, CDC7, CDCA3, CDH2, CDK2AP1, CDK7, CDK8, CEBPG, CEP57, CFL1, CFLAR, CHAF1A, CHCHD3, CHUK, CIAPIN1, CIITA, CKAP2, CLINT1, CLNS1A, CLPX, CMAS, CNBP, COPB1, COPS2, COPS3, COX5A, CRNKL1, CRY1, CSE1L, CSNK2A1, CTR9, CTSC, CTTN, CUL1, CUL5, CYC1, CYCS, CYP1A1, DBF4, DCK, DDOST, DDX18, DDX39A, DDX52, DGUOK, DHX15, DHX29, DHX9, DIMT1, DLAT, DLD, DNAJA2, DNAJC9, DNTTIP2, DPEP3, DR1, DUSP6, DZIP3, E2F4, EED, EEF1D, EEF1G, EEF2, EIF1AX, EIF2S1, EIF3A, EIF3H, EIF3J, EIF3M, EIF4G2, EIF5, EIF5A, EIF5AL1, EIF5B, ELF1, ELOVL5, ELP5, EMC8, ENOPH1, ETF1, ETFA, EXOSC2, EXOSC7, FAM117A, FANCC, FANCL, FARSA, FAS, FGF2, FH, FKBP10, FZD5, G3BP1, G3BP2, GAB1, GABPB1, GAPDH, GART, GNAI3, GNL3, GOSR1, GOT2, GPSM2, GRSF1, GSPT1, GSPT2, GTF2H1, GTPBP1, GTPBP4, HADHB, HAT1, HCCS, HIRA, HLTF, HMGB3, HMGN1, HMGN2, HMGXB4, HNRNPA1, HNRNPC, HNRNPD, HNRNPH1, HNRNPH3, HNRNPR, HPRT1, HRK, HSD17B4, HSP90AA1, HSPA4, HSPA9, HSPD1, IFFO1, IFRD1, ILF3, IMMT, IMP4, IMPA1, IPO5, IQCB1, ITGA4, IVNS1ABP, JARID2, JPT1, JRK, KATNA1, KCTD9, KHSRP, KIF11, KIF18A, KIF20A, KIF2A, KIF5B, KIN, KLHL18, KLHL23, KPNA1, KRAS, LARP7, LBR, LRRC42, LYPLA1, MBNL1, MCM10, MDH2, ME2, MED1, MEIS1, METAP2, METTL9, MFN1, MKI67, MPHOSPH6, MRPL16, MRPL39, MRPS10, MRPS14, MRPS27, MRPS30, MRPS7, MSH6, MTCH2, MTDH, MTF2, MTX2, MVD, MYO19, NAA15, NACA, NAE1, NANS, NAP1L1, NCAPG, NCAPH2, NDUFA2, NDUFAF1, NDUFS1, NDUFS6, NDUFV2, NEK3, NET1, NF2, NFYB, NMT1, NOAZFP, NOLC1, NPM1, NR2C1, NUCLEOLIN, NUDT21, NUFIP1, NUP54, NUP58, NUP88, OXSR1, PA2G4, PABPC1, PABPN1, PAFAH1B1, PAPSS2, PAXIP1, PCYT1A, PDHA1, PDHB, PDS5B, PEX3, PFKL, PHB1, PHF20, PIK3CG, PKNOX1, PLCG1, PLEK, PMM2, PMPCB, PNN, POLR2E, POLR3C, PPAT, PPIA, PPM1A, PPM1D, PPP1CC, PPP1R2, PPP2CB, PPP2R5C, PPP2R5E, PPP6C, PPRC1, PRDX3, PRKAA1, PRKRA, PRP4K, PRPF3, PRPF40A, PRRC2C, PSIP1, PSMB1, PSMB4, PSMB6, PSMB7, PSMC4, PSMD1, PSMD12, PSMD14, PSMD3, PSMD6, PSMD9, PSME4, PTCD3, PTEN, PTGES3, PTMS, PTP4A2, PUM1, PUM3, RAB5A, RABGGTB, RACGAP1, RAD21, RAD23B, RAE1, RAN, RANBP1, RANBP9, RAP1B, RB1, RBM39, RBPJ, RBPMS, RCC1, RCN2, RCOR1, RDX, RECQL, REST, RFC2, RGS6, RIF1, RNF114, RNF138, RNF6, RNF7, RNF8, RNMT, RPL13A, RPL14, RPL15, RPL17, RPL18A, RPL28, RPL4, RPL5, RPL6, RPL7, RPLP0, RPS2, RPS26, RPS28, RPS3, RPS3A, RPS6, RRAS2, RRM1, RRP7A, RSBN1, RTCA, RUNX1, RYBP, SAFB, SART3, SAXO6, SCFD1, SEC23B, SEMA6A, SERBP1, SF3A3, SF3B1, SF3B3, SFPQ, SH2D1A, SLBP, SLC1A4, SLC25A36, SLC2A3, SLC39A8, SLC7A1, SMAD2, SMARCA4, SMARCA5, SMARCD1, SMC2, SMC3, SMC6, SMCHD1, SMNDC1, SNRPA1, SNRPB, SNRPF, SNW1, SNX4, SREK1, SRP72, SRRM1, SRSF1, SRSF10, SRSF2, SRSF3, SRSF7, SRSF8, SS18, SSB, ST13, STAG2, STRAP, STX3, SUB1, SUCLA2, SUMO1, SUMO2, SUPT4H1, SUZ12, SWAP70, SYNCRIP, TAF2, TAF9, TCEA1, TCERG1, TCF3, TCP1, TCTN2, TDG, TEX30, TFAM, TFRC, TGDS, THOC1, TIAL1, TIMM17A, TIMM23, TJP1, TLK2, TM9SF2, TMED5, TMEM183A, TMPO, TMX1, TNPO1, TNPO2, TOMM34, TOPBP1, TRA2A, TRA2B, TRIM24, TRIM27, TSR1, TTC27, TUBA1B, TUBG1, TXNL1, TXNL4A, UBA2, UBE2A, UBE2D2, UBE2D3, UBE2G1, UBE2I, UBE2J1, UBE2K, UBE2V2, UBR5, UBR7, UCHL5, UGP2, UNC5B, UQCRC2, USP10, USP14, USP33, USP39, USP53, USP9X, VBP1, VDAC3, WAPL, WASL, WBP11, WDHD1, XRCC5, YIPF6, YME1L1, YTHDC1, YWHAB, YWHAQ, YY1, ZBTB35, ZC3H15, ZNF107, ZNF134, ZNF146, ZNF207, ZNF24, ZNF267, ZNF281, ZPR1
Column: 41467_2024_44771_MOESM6_ESM.xlsx-WORKSHEET_2-HGNC_SYMBOL

Genes (1234): AATF, ABCE1, ABI1, ABL1, ACACB, ACADM, ACAT1, ACAT2, ACLY, ACP1, ACTC1, ACTL6A, ACTR2, ACTR3, ACVR2B, ADAM10, ADH5, ADISSP, ADK, ADNP, ADSL, AFG3L2, AGPS, AHCY, AHI1, AHSA1, AK2, AKR1B1, ALDH18A1, ALDH5A1, ALDOC, ALG5, ALG8, ALKBH7, ALOX12, ANAPC5, ANKRA2, ANKRD17, ANKRD49, ANP32A, ANP32B, ANP32E, ANXA3, AP1G2, AP2B1, AP3S2, APEH, APEX1, APRT, ARHGAP11A, ARHGDIB, ARIH2, ARL6IP1, ARMC1, ARPC2, ARPC3, ARPC4, ASF1A, ASH2L, ASNS, ASPM, ATAD2, ATAD3A, ATF1, ATF2, ATF4, ATF5, ATF7IP, ATG12, ATIC, ATM, ATP1B3, ATP5F1A, ATP5PF, ATP5PO, ATP6V0A2, ATP6V1C1, ATP6V1H, ATP7B, ATRX, ATXN2L, ATXN3, AURKA, AURKAIP1, AURKB, AZIN1, B2M, BAG1, BANF1, BAZ1B, BCAP29, BCAS2, BCAT1, BCL3, BCL7B, BCLAF1, BCS1L, BET1, BIRC5, BLMH, BLZF1, BMP4, BNIP2, BRAP, BRCA1, BRD8, BRIP1, BST2, BTF3, BTG1, BUB1, BUB1B, BUB3, BUD31, BZW1, BZW2, C1D, C1QBP, C1orf174, C6orf62, CAB39, CACYBP, CALR, CALU, CANX, CAPN2, CAPZA1, CAPZA2, CARHSP1, CASP3, CBS, CBX3, CBX5, CCDC86, CCNA2, CCNB1, CCNB2, CCNC, CCNE2, CCNF, CCNG1, CCNH, CCNT2, CCT2, CCT3, CCT4, CCT6A, CCT7, CCT8, CD19, CD200, CD24, CD2AP, CD37, CD47, CD52, CD79A, CD79B, CDC20, CDC23, CDC25A, CDC25B, CDC25C, CDC34, CDC6, CDC7, CDCA3, CDCA8, CDH2, CDH4, CDH8, CDK2, CDK2AP1, CDK4, CDK6, CDK7, CDK8, CDKN1B, CDR2, CDT1, CEBPG, CEBPZ, CENPC, CENPE, CENPI, CENPO, CEP55, CEP57, CFL1, CFLAR, CGRRF1, CHAF1A, CHCHD3, CHD1, CHEK1, CHORDC1, CHUK, CIAPIN1, CKAP2, CKAP5, CKLF, CLINT1, CLNS1A, CLPP, CLPX, CMAS, CNBP, CNN2, CNOT3, CNOT8, COMMD6, COPB1, COPS2, COPS3, COPS5, COPZ1, COQ3, CORO1A, COX11, COX5A, COX5B, COX6B1, COX6C, COX7A2, COX7A2L, COX7B, COX7C, CPSF6, CPT1A, CREG1, CRLF3, CRNKL1, CRY1, CS, CSE1L, CSNK2A1, CST3, CSTF2, CTR9, CTSC, CTTN, CUL1, CUL2, CUL5, CYC1, CYCS, CYP1A1, DAP3, DAZAP1, DBF4, DBI, DCK, DCLRE1C, DDOST, DDX11, DDX18, DDX19B, DDX21, DDX46, DDX49, DDX52, DEK, DENR, DGUOK, DHCR7, DHFR, DHX15, DHX29, DHX9, DIMT1, DLAT, DLD, DNAJA1, DNAJA2, DNAJB6, DNAJC2, DNAJC7, DNAJC9, DNM1L, DNMT1, DNTTIP2, DONSON, DPEP3, DPH2, DPH5, DPM1, DR1, DRG1, DTL, DTYMK, DUSP6, DUT, E2F1, E2F3, E2F4, E2F8, EAF2, EBAG9, EBNA1BP2, ECD, EED, EEF1A1, EEF1B2, EEF1D, EEF1E1, EEF1G, EEF2, EIF1B, EIF2B1, EIF2S1, EIF2S2, EIF4A1, EIF4B, EIF4E, EIF4EBP1, EIF4G2, EIF5, EIF5A, EIF5B, ELAC2, ELF1, ELOVL5, ELOVL6, ENSA, ESPL1, ETF1, ETFA, ETHE1, ETV5, EWSR1, EXOSC2, EXOSC4, EXOSC5, EXOSC8, EZH2, FABP5, FADS1, FAF1, FANCC, FANCG, FANCL, FAS, FASN, FAU, FBL, FBXO5, FDFT1, FEN1, FGF2, FH, FKBP10, FKBP3, FKBP4, FNBP4, FNTB, FRG1, FTL, FTSJ1, FUBP1, FUS, FXN, FYN, FZD5, GAB1, GABPB1, GAPDH, GART, GATAD2A, GBE1, GCAT, GCSH, GDI2, GFPT1, GGH, GINS3, GLIPR1, GLMN, GLO1, GMFG, GMNN, GMPS, GNAI3, GNL2, GNL3, GNPAT, GOSR1, GOT2, GPD2, GPI, GPSM2, GRSF1, GRTP1, GRWD1, GSPT1, GSPT2, GSR, GSS, GSTK1, GTF2F2, GTF2H1, GTF3A, GTPBP1, GTPBP4, HADHB, HAT1, HBS1L, HCCS, HCST, HDAC1, HDAC2, HDDC2, HDGF, HEXA, HIF1A, HIRA, HK1, HMBS, HMGA1, HMGB1, HMGB2, HMGB3, HMGCR, HMGCS1, HMGN1, HMGN2, HMMR, HRK, HS2ST1, HSBP1, HSD17B12, HSD17B4, HSP90AA1, HSPA14, HSPA4, HSPA8, HSPD1, HSPE1, HTRA2, HUS1, ICMT, IDH1, IDH3B, IDI1, IFI16, IFRD1, IFRD2, IFT20, IGBP1, IL18, IL2RG, ILF2, ILF3, IMMT, IMP4, IMPA1, IMPDH2, ING3, INTS7, INTS8, IQCB1, IRAK1, IRF2, IRF5, ITGA4, ITGB3BP, IVNS1ABP, JARID2, JRK, KATNA1, KATNB1, KCTD9, KEAP1, KHDRBS1, KHSRP, KIF11, KIF15, KIF18A, KIF20A, KIF21B, KIF22, KIF23, KIF2A, KIF2C, KIF4A, KIF5B, KIN, KLF12, KLHDC4, KLHL18, KLHL23, KNTC1, KPNA1, KPNA2, KPNB1, KRAS, KRR1, KYNU, LARP7, LARS2, LAS1L, LBR, LDHA, LDHB, LIG3, LIMA1, LIN7A, LMNB2, LONP1, LPIN1, LRP8, LRPPRC, LRRC42, LRRC59, LSM14A, LTA4H, LTC4S, LYPLA1, LYRM4, M6PR, MAD2L1, MAGOH, MAP4K1, MAP4K4, MAPK8, MAPRE1, MAT2A, MAX, MBD4, MBNL1, MCM10, MCM3, MCM4, MCM5, MCM6, MCM7, MCTS1, MDFIC, MDH1, MDH2, MDM2, ME2, MED6, MEIS1, METAP2, METTL5, METTL9, MFN1, MFNG, MFSD1, MGAT2, MLH1, MNAT1, MNS1, MPG, MPHOSPH10, MPHOSPH6, MRPL11, MRPL12, MRPL13, MRPL16, MRPL19, MRPL2, MRPL20, MRPL22, MRPL23, MRPL3, MRPL33, MRPL39, MRPL4, MRPL40, MRPL9, MRPS10, MRPS12, MRPS14, MRPS15, MRPS18B, MRPS2, MRPS22, MRPS27, MRPS28, MRPS30, MRPS31, MRPS34, MRPS35, MRPS7, MSH3, MSH6, MTA2, MTCH2, MTDH, MTF2, MTHFD1, MTHFD2, MTX2, MVD, MYBL1, MYO10, NACA, NANS, NAP1L1, NAP1L4, NASP, NBN, NCAPD3, NCAPG2, NCAPH, NCAPH2, NCBP2, NCK1, NDUFA13, NDUFA2, NDUFA9, NDUFAB1, NDUFAF1, NDUFB3, NDUFB6, NDUFB7, NDUFB8, NDUFC1, NDUFS1, NDUFS4, NDUFS6, NDUFS8, NDUFV2, NEK2, NEK3, NET1, NF2, NFATC2IP, NFX1, NFYB, NIP7, NIPBL, NMD3, NME2, NME4, NMT1, NMT2, NOAZFP, NOC3L, NOL11, NOLC1, NPC2, NPDC1, NPM1, NPM3, NQO2, NR2C1, NR3C1, NSDHL, NUCLEOLIN, NUDC, NUDT1, NUDT21, NUFIP1, NUMA1, NUP155, NUP188, NUP54, NUP58, NUP62, NUP88, NUP93, NUSAP1, ODC1, OIP5, OPA1, OTUB1, OXSR1, P4HA1, P4HB, PA2G4, PABPC1, PABPC4, PABPN1, PADI4, PAFAH1B1, PAFAH1B3, PAICS, PAPSS2, PARP1, PASK, PAXIP1, PBK, PBX1, PBX3, PCF11, PCMT1, PCNT, PCYT1A, PDAP1, PDCD10, PDE1C, PDHA1, PDHB, PDIA6, PDK1, PEX3, PFDN2, PFDN4, PFDN5, PFKL, PHB1, PHLDA3, PIGK, PIK3CG, PIN1, PIN4, PKNOX1, PLA2G6, PLAGL1, PLCG1, PLEK, PLK4, PMAIP1, PMF1, PMM2, PMPCA, PMPCB, PMS1, PNN, PNRC2, POLA1, POLD1, POLD2, POLDIP2, POLE2, POLG2, POLR2F, POLR2G, POLR2H, POLR2I, POLR2J, POLR2K, POLR3E, POLR3K, POP7, POU6F1, PPA1, PPA2, PPIA, PPID, PPIE, PPIH, PPM1A, PPM1D, PPM1G, PPP1CC, PPP1R14B, PPP1R2, PPP1R8, PPP2CB, PPP2R1A, PPP2R5C, PPP2R5E, PPP3R1, PPP6C, PQBP1, PRC1, PRDX2, PRDX3, PRDX4, PRIM1, PRKAA1, PRKDC, PRKRA, PRMT1, PRMT2, PRMT3, PRMT5, PRP4K, PRPF3, PRPF40A, PRPSAP2, PSIP1, PSMA2, PSMA3, PSMA4, PSMA7, PSMB1, PSMB4, PSMB6, PSMB7, PSMC1, PSMC2, PSMC3IP, PSMC4, PSMC5, PSMC6, PSMD1, PSMD11, PSMD12, PSMD13, PSMD14, PSMD2, PSMD3, PSMD6, PSMD7, PSMD9, PSME4, PSRC1, PTBP1, PTBP2, PTCD3, PTDSS1, PTEN, PTGES3, PTMA, PTMS, PTP4A2, PTPN2, PTPN7, PUM1, PUS1, PUS7, PWP1, PYCARD, PYCR1, RAB13, RAB28, RAB38, RAB5A, RAB8A, RABAC1, RABGAP1L, RABGGTB, RAC2, RACGAP1, RAD21, RAD23A, RAD23B, RAD51AP1, RAD51C, RAE1, RALA, RAN, RANBP1, RANBP9, RANGAP1, RAP1B, RB1, RB1CC1, RBBP4, RBBP6, RBBP7, RBM10, RBM14, RBM3, RBM39, RBM8A, RBMX, RBPMS, RCBTB1, RCC1, RCN1, RCN2, RCOR1, RDX, RECQL, RECQL4, REPIN1, REST, REXO2, RFC2, RFC4, RFC5, RFWD3, RGS10, RGS6, RIF1, RNASEH1, RNASEH2B, RNF126, RNF138, RNF6, RNF7, RNF8, RNGTT, RNMT, RPA2, RPA3, RPIA, RPL10, RPL10A, RPL11, RPL12, RPL13, RPL13A, RPL14, RPL15, RPL17, RPL18, RPL18A, RPL19, RPL22, RPL23, RPL23A, RPL24, RPL26, RPL27, RPL27A, RPL28, RPL29, RPL30, RPL31, RPL32, RPL35, RPL35A, RPL36, RPL36A, RPL36AL, RPL37, RPL37A, RPL38, RPL4, RPL5, RPL6, RPL7, RPL7A, RPL8, RPL9, RPLP1, RPLP2, RPN1, RPS10, RPS11, RPS12, RPS13, RPS14, RPS15, RPS15A, RPS16, RPS17, RPS18, RPS19, RPS2, RPS20, RPS21, RPS23, RPS24, RPS25, RPS26, RPS27, RPS27A, RPS27L, RPS28, RPS3, RPS5, RPS6, RPS6KA5, RPS7, RPS8, RPS9, RPSA, RRAGA, RRAS2, RRM1, RRS1, RSBN1, RSL1D1, RUNX1, RUVBL1, RUVBL2, RYBP, S100A11, SAC3D1, SAR1A, SART3, SAXO6, SCFD1, SDHA, SDHB, SDHD, SEC23B, SEC61G, SECISBP2, SEMA6A, SERBP1, SET, SF1, SF3A1, SF3B1, SF3B3, SF3B4, SF3B5, SFPQ, SFXN1, SH2D1A, SH3BGRL3, SHCBP1, SHMT2, SLBP, SLC16A1, SLC1A4, SLC25A11, SLC25A13, SLC25A15, SLC25A3, SLC25A36, SLC25A46, SLC25A5, SLC29A1, SLC2A1, SLC2A3, SLC35B1, SLC39A7, SLC39A8, SLC7A1, SLC7A5, SMAD2, SMARCA4, SMARCA5, SMARCC1, SMARCD1, SMC2, SMC3, SMC4, SMC6, SMCHD1, SMNDC1, SMS, SNAPC1, SNAPC3, SNAPC5, SNRPA1, SNRPB, SNRPB2, SNRPC, SNRPD1, SNRPE, SNW1, SNX4, SNX6, SORL1, SPAG5, SPAG9, SPINT1, SPRED2, SPRY2, SRM, SRP19, SRP9, SRPK1, SRRM1, SS18, SSB, SSBP1, SSBP2, SSR1, SSR2, ST13, STIL, STIP1, STK24, STMN1, STOML2, STRAP, STRN, STX3, SUB1, SUCLA2, SUCLG2, SUMO1, SUMO2, SURF1, SUZ12, SWAP70, SYK, SYNCRIP, TAF9, TALDO1, TARBP2, TARDBP, TBCA, TBL3, TBX6, TCEA1, TCERG1, TCF3, TCP1, TDG, TDP1, TERF1, TFAM, TFDP2, TFRC, TGDS, TGFB1, THOC1, THOC7, THOP1, THYN1, TIAL1, TIAM1, TIMELESS, TIMM10, TIMM13, TIMM17A, TIMM23, TIMM44, TIMM8A, TIMM9, TIPIN, TJP1, TK1, TKT, TLE4, TLK1, TLK2, TM7SF2, TM9SF2, TMED2, TMED5, TMED9, TMEFF1, TMEM123, TMEM165, TMEM97, TMPO, TNFAIP8, TNPO1, TNPO2, TOMM34, TOMM7, TOP2A, TOP2B, TOP3A, TOPBP1, TP53, TPP2, TPR, TPT1, TPX2, TRA2A, TRAF4, TRAIP, TRAPPC4, TRAPPC6A, TRIAP1, TRIM24, TRIM27, TRIM28, TRIP13, TSFM, TSN, TSNAX, TSR1, TTC27, TTF2, TTK, TUBD1, TUBG1, TUFM, TXNL1, TYMS, U2AF2, UBA52, UBAP2, UBE2A, UBE2D3, UBE2E1, UBE2G1, UBE2I, UBE2J1, UBE2L3, UBE2N, UBE2S, UBE2V1, UBE2V2, UBE2W, UCHL3, UCHL5, UGP2, UNC5B, UNG, UPF1, UQCRC1, UQCRC2, UQCRFS1, UQCRH, UQCRQ, USP1, USP10, USP14, USP33, USP39, USP4, USP53, USP9X, UTP18, VAMP1, VBP1, VDAC1, VDAC3, VRK1, WASL, WBP11, WDHD1, WDR12, WDR55, WDR77, WRN, WTAP, XPC, XPO1, XRCC3, XRCC5, XRCC6, YAF2, YBX1, YEATS4, YIPF4, YIPF6, YME1L1, YPEL3, YWHAB, YWHAE, YWHAQ, YY1, ZBTB35, ZC3H14, ZDHHC6, ZFP36L1, ZMAT3, ZMPSTE24, ZMYM1, ZNF146, ZNF184, ZNF207, ZNF217, ZNF281, ZNF516, ZNF593, ZW10
Column: 41467_2024_44771_MOESM6_ESM.xlsx-WORKSHEET_3-HGNC_SYMBOL

Genes (462): ABCE1, ACACB, ACADM, ACAT1, ACP1, ACTL6A, ADAM10, ADK, AHCY, AHI1, AK6, ALDH18A1, ALG8, ALKBH7, ANAPC5, ANKRD17, ANP32A, AP2B1, AP3S2, ARIH2, ARPC3, ASH2L, ATAD2, ATF1, ATIC, ATP6V1H, ATP7B, ATXN2L, BANF1, BAZ1B, BCAS2, BCAT1, BCS1L, BLMH, BRCA1, BRD8, BRIP1, BTG1, BZW2, C1D, C1QBP, CANX, CAPN2, CBX3, CBX5, CCNB2, CCT2, CCT3, CCT4, CCT6A, CCT7, CD52, CDC23, CDC25A, CDC34, CDC6, CDC7, CEBPZ, CENPO, CHCHD3, CHEK1, CIAPIN1, CNN2, COMMD6, COPS2, COPS3, COPZ1, COQ3, COX5B, COX7A2L, CSE1L, CSNK2A1, CSTF2, CUL1, CYC1, CYP1A1, DAZAP1, DBF4, DDX11, DDX18, DDX19B, DDX21, DDX46, DEK, DGUOK, DHX15, DHX9, DLAT, DLD, DNAJC9, DNMT1, DONSON, DPEP3, DPH2, DPM1, DTL, DUSP6, E2F3, E2F4, E2F8, EBAG9, EBNA1BP2, EED, EEF1D, EIF2S1, EIF2S2, EIF4A1, EIF4G2, EIF5A, EIF5B, ELAC2, ELOVL6, ENSA, ESPL1, EWSR1, EXOSC2, EXOSC4, EXOSC5, EXOSC8, EZH2, FAF1, FANCG, FH, FNBP4, FTL, FTSJ1, FUBP1, FXN, FZD5, GAB1, GABPB1, GART, GMNN, GMPS, GNAI3, GNL2, GNL3, GOT2, GRSF1, GRWD1, GSPT1, GSS, GTF2F2, GTF3A, GTPBP1, HAT1, HBS1L, HDAC2, HEXA, HIRA, HK1, HMBS, HMGA1, HMGB3, HSD17B12, HSD17B4, HSPA14, HSPD1, HTRA2, IDH1, IDH3B, IFRD2, IL2RG, ILF2, ILF3, IMP4, INTS7, IVNS1ABP, JARID2, KHDRBS1, KHSRP, KIF22, KNTC1, KPNA2, KRR1, KYNU, LARP7, LARS2, LAS1L, LIMA1, LIN7A, LMNB2, LPIN1, LTC4S, LYRM4, MAX, MBD4, MCM10, MCM3, MCM4, MCM5, MCM7, MDFIC, METAP2, MFSD1, MLH1, MNS1, MPHOSPH10, MPHOSPH6, MRPL11, MRPL13, MRPL19, MRPL2, MRPL22, MRPL39, MRPL4, MRPL40, MRPL9, MRPS12, MRPS15, MRPS18B, MRPS2, MRPS28, MRPS35, MRPS7, MSH6, MTA2, MTHFD1, MYBL1, NANS, NAP1L4, NASP, NBN, NCAPH2, NCBP2, NDUFA2, NDUFA9, NDUFAB1, NDUFAF1, NDUFB6, NDUFS1, NDUFV2, NET1, NIP7, NME4, NMT1, NMT2, NOAZFP, NOC3L, NOL11, NOLC1, NPC2, NPM1, NPM3, NUCLEOLIN, NUDT21, NUP155, NUP88, NUP93, ODC1, OXSR1, P4HA1, P4HB, PA2G4, PAFAH1B3, PFDN4, PHB1, PIN4, PLK4, PMPCA, PMPCB, POLA1, POLD2, POLDIP2, POLE2, POLR2H, POLR3E, POP7, POU6F1, PPA1, PPA2, PPIA, PPID, PPIH, PPM1G, PPP1CC, PPP1R8, PPP2R1A, PRDX2, PRIM1, PRKRA, PRMT1, PRMT3, PRMT5, PRPF3, PRPSAP2, PSIP1, PSMA3, PSMA4, PSMB1, PSMB4, PSMB6, PSMC3IP, PSMC4, PSMD1, PSMD11, PSMD13, PSMD14, PSMD3, PSMD9, PTBP1, PTCD3, PUS7, RAB13, RABAC1, RABGGTB, RAD51AP1, RAD51C, RAE1, RAN, RANBP1, RB1, RBM10, RBM14, RBMX, RCN1, RCN2, RDX, REXO2, RFC2, RFC4, RFC5, RFWD3, RIF1, RNF138, RNF8, RNGTT, RPA3, RPL11, RPL12, RPL13, RPL13A, RPL18A, RPL23, RPL27A, RPL28, RPL30, RPL36, RPL4, RPL5, RPL6, RPLP2, RPS13, RPS2, RPS24, RPS27, RPS27A, RPS6KA5, RRM1, RRS1, RUVBL1, RUVBL2, SART3, SCFD1, SET, SF3B3, SF3B4, SHCBP1, SLC16A1, SLC25A13, SLC25A3, SLC2A1, SLC35B1, SMARCA5, SMARCC1, SMARCD1, SMC2, SMC3, SMCHD1, SMNDC1, SNRPA1, SNRPB, SNRPC, SNRPE, SNX6, SORL1, SPAG5, SPRED2, SRP9, SRPK1, SRRM1, SSB, SSBP1, STIL, STOML2, STX3, SUB1, SUCLA2, SUMO1, SYNCRIP, TARBP2, TARDBP, TCEA1, TCERG1, TCP1, TERF1, TFAM, TFDP2, THOC1, THYN1, TIMELESS, TIMM10, TIMM17A, TIMM44, TIPIN, TKT, TMED2, TNPO1, TNPO2, TOMM34, TOMM7, TOP3A, TOPBP1, TP53, TPR, TRA2A, TRAIP, TRAPPC4, TRIM28, TSFM, TSN, TSR1, TTC27, TTF2, TUBD1, TUBG1, TUFM, TXNL1, U2AF2, UBE2A, UBE2L3, UBE2N, UCHL3, UGP2, UNC5B, UNG, USP1, USP10, USP14, USP39, USP9X, UTP18, VAMP1, VBP1, WBP11, WDHD1, WDR12, WDR77, WRN, XPO1, XRCC6, YEATS4, YIPF4, YPEL3, YWHAE, ZBTB35, ZC3H14, ZFP36L1, ZNF146, ZNF516, ZNF593, ZW10
Column: 41467_2024_44771_MOESM7_ESM.xlsx-WORKSHEET_1-Unnamed_1

Genes (465): AATF, ABCE1, ACACB, ACADM, ACAT1, ACP1, ACTL6A, ADAM10, ADK, AHCY, AHI1, ALDH18A1, ALG8, ALKBH7, ANAPC5, ANKRD17, ANP32A, AP2B1, AP3S2, ARIH2, ARPC3, ASH2L, ATAD2, ATF1, ATIC, ATP6V1H, ATP7B, ATXN2L, BANF1, BAZ1B, BCAS2, BCAT1, BCS1L, BLMH, BRCA1, BRD8, BRIP1, BTG1, BZW2, C1D, C1QBP, CANX, CAPN2, CBX3, CBX5, CCNB2, CCT2, CCT3, CCT4, CCT6A, CCT7, CD52, CDC23, CDC25A, CDC34, CDC6, CDC7, CEBPZ, CENPO, CHCHD3, CHEK1, CIAPIN1, CNN2, COMMD6, COPS2, COPS3, COPZ1, COQ3, COX5B, COX7A2L, CSE1L, CSNK2A1, CSTF2, CUL1, CYC1, CYP1A1, DAZAP1, DBF4, DDX11, DDX18, DDX19B, DDX21, DDX46, DDX52, DEK, DGUOK, DHX15, DHX9, DLAT, DLD, DNAJC9, DNMT1, DONSON, DPEP3, DPH2, DPM1, DTL, DUSP6, E2F3, E2F4, E2F8, EBAG9, EBNA1BP2, EED, EEF1D, EIF2S1, EIF2S2, EIF4A1, EIF4G2, EIF5A, EIF5B, ELAC2, ELOVL6, ENSA, ESPL1, EWSR1, EXOSC2, EXOSC4, EXOSC5, EXOSC8, EZH2, FAF1, FANCG, FH, FNBP4, FTL, FTSJ1, FUBP1, FXN, FZD5, GAB1, GABPB1, GART, GMNN, GMPS, GNAI3, GNL2, GNL3, GOT2, GRSF1, GRWD1, GSPT1, GSS, GTF2F2, GTF3A, GTPBP1, HAT1, HBS1L, HDAC2, HEXA, HIRA, HK1, HMBS, HMGA1, HMGB3, HSD17B12, HSD17B4, HSPA14, HSPD1, HTRA2, IDH1, IDH3B, IFRD2, IL2RG, ILF2, ILF3, IMP4, INTS7, IVNS1ABP, JARID2, KHDRBS1, KHSRP, KIF22, KLHL23, KNTC1, KPNA2, KRR1, KYNU, LARP7, LARS2, LAS1L, LIMA1, LIN7A, LMNB2, LPIN1, LTC4S, LYRM4, MAX, MBD4, MCM10, MCM3, MCM4, MCM5, MCM7, MDFIC, METAP2, MFSD1, MLH1, MNS1, MPHOSPH10, MPHOSPH6, MRPL11, MRPL13, MRPL19, MRPL2, MRPL22, MRPL39, MRPL4, MRPL40, MRPL9, MRPS12, MRPS15, MRPS18B, MRPS2, MRPS28, MRPS35, MRPS7, MSH6, MTA2, MTHFD1, MYBL1, NANS, NAP1L4, NASP, NBN, NCAPH2, NCBP2, NDUFA2, NDUFA9, NDUFAB1, NDUFAF1, NDUFB6, NDUFS1, NDUFV2, NET1, NIP7, NME4, NMT1, NMT2, NOAZFP, NOC3L, NOL11, NOLC1, NPC2, NPM1, NPM3, NUCLEOLIN, NUDT21, NUP155, NUP88, NUP93, ODC1, OXSR1, P4HA1, P4HB, PA2G4, PAFAH1B3, PFDN4, PHB1, PIN4, PLK4, PMPCA, PMPCB, POLA1, POLD2, POLDIP2, POLE2, POLR2H, POLR3E, POP7, POU6F1, PPA1, PPA2, PPIA, PPID, PPIH, PPM1G, PPP1CC, PPP1R8, PPP2R1A, PRDX2, PRIM1, PRKRA, PRMT1, PRMT3, PRMT5, PRPF3, PRPSAP2, PSIP1, PSMA3, PSMA4, PSMB1, PSMB4, PSMB6, PSMC3IP, PSMC4, PSMD1, PSMD11, PSMD13, PSMD14, PSMD3, PSMD9, PTBP1, PTCD3, PUS7, RAB13, RABAC1, RABGGTB, RAD51AP1, RAD51C, RAE1, RAN, RANBP1, RB1, RBM10, RBM14, RBMX, RCN1, RCN2, RDX, REXO2, RFC2, RFC4, RFC5, RFWD3, RIF1, RNF138, RNF8, RNGTT, RPA3, RPL11, RPL12, RPL13, RPL13A, RPL18A, RPL23, RPL27A, RPL28, RPL30, RPL36, RPL4, RPL5, RPL6, RPLP2, RPS13, RPS2, RPS24, RPS27, RPS27A, RPS6KA5, RRM1, RRS1, RUVBL1, RUVBL2, SART3, SCFD1, SET, SF3B3, SF3B4, SHCBP1, SLC16A1, SLC25A13, SLC25A3, SLC2A1, SLC35B1, SMARCA5, SMARCC1, SMARCD1, SMC2, SMC3, SMCHD1, SMNDC1, SNRPA1, SNRPB, SNRPC, SNRPE, SNX6, SORL1, SPAG5, SPRED2, SRP9, SRPK1, SRRM1, SSB, SSBP1, STIL, STOML2, STX3, SUB1, SUCLA2, SUMO1, SYNCRIP, TAF9, TARBP2, TARDBP, TCEA1, TCERG1, TCP1, TERF1, TFAM, TFDP2, THOC1, THYN1, TIMELESS, TIMM10, TIMM17A, TIMM44, TIPIN, TKT, TMED2, TNPO1, TNPO2, TOMM34, TOMM7, TOP3A, TOPBP1, TP53, TPR, TRA2A, TRAIP, TRAPPC4, TRIM28, TSFM, TSN, TSR1, TTC27, TTF2, TUBD1, TUBG1, TUFM, TXNL1, U2AF2, UBE2A, UBE2L3, UBE2N, UCHL3, UGP2, UNC5B, UNG, USP1, USP10, USP14, USP39, USP9X, UTP18, VAMP1, VBP1, WBP11, WDHD1, WDR12, WDR77, WRN, XPO1, XRCC6, YEATS4, YIPF4, YPEL3, YWHAE, ZBTB35, ZC3H14, ZFP36L1, ZNF146, ZNF516, ZNF593, ZW10
Column: 41467_2024_44771_MOESM7_ESM.xlsx-WORKSHEET_1-Unnamed_2

Paper: PMC10800356 (part 2 of 4)
